Paper: PMC11984885
Gene lists read by software from the paper's tables and supplementary files (Rummagene). Names were converted to human gene symbols, whatever the organism studied; row order is not kept.

Column: ADVS-12-2413299-s001.docx-1-Genes
Genes (8): ABCB11 ABCC3 ATF6 CYP27A1 GAPDH HSPA5 SETBP1 SLC10A1
